Paper: PMC6945561
Gene lists read by software from the paper's tables and supplementary files (Rummagene). Names were converted to human gene symbols, whatever the organism studied; row order is not kept.

Column: ijmsv17p0125.nxml--Gene_symbol
Caption: performed a detailed analysis of the differentially expressed genes (DEGs) of fibroblasts from the **1**  Top 10 genes with the highest and lowest values of the fold expression change within the three experimental comparison groups: C1 vs. C0, C2 vs. C0, C3 vs. C0EDN1ANKRD1SCUBE3HAPLN3SLC7A5MARCH4PSAT1KRTAP2-3HSPB7OXTRABCA6RSPO3COLEC12FOSBABCA9APODRCAN2PDGFDMMP1DPP4ASPNITGA8SRGNMSTNCOL11A1FLGLGR5DUX4MMP3USP17L5CTSKKRTAP1-5ANLNFBN2PRR11FOS
Genes (36): OXTR MMP1 PSAT1 RSPO3 PDGFD PRR11 SCUBE3 ITGA8 MSTN USP17L5 HAPLN3 CTSK EDN1 FBN2 ANKRD1 LGR5 APOD FLG COL11A1 FOSB SRGN DUX4 COLEC12 ANLN KRTAP1-5 ABCA9 ASPN MMP3 SLC7A5 HSPB7 FOS ABCA6 DPP4 MARCHF4 KRTAP2-3 RCAN2
